Paper: PMC13798275
Gene lists read by software from the paper's tables and supplementary files (Rummagene). Names were converted to human gene symbols, whatever the organism studied; row order is not kept.

Column: au6c01315_si_001.pdf-30-Tabl_e
Genes (14): FAU, HTR1E, RPS17, RPS18, RPS19, RPS20, RPS21, RPS23, RPS24, RPS25, RPS26, RPS27, RPS28, RPS29
